Paper: PMC5291777 (part 2 of 2)
Source: Rummagene, which extracts columns of genes from supplementary tables. Genes are given as human symbols even where the study used another organism, and not in the table's order.

Column: 13238_2016_342_MOESM1_ESM.xlsx-Sheet1-Genes
Caption: Supplementary material 1 (XLSX 36 kb)
Genes (2082): A1BG, A2M, AARS1, ABCE1, ABCF1, ABHD14B, ABI3BP, ABRACL, ACAA1, ACAA2, ACAD9, ACADM, ACADVL, ACAN, ACAP1, ACAP2, ACAT1, ACIN1, ACLY, ACO2, ACSL1, ACSL4, ACSS2, ACTA1, ACTA2, ACTB, ACTBL2, ACTC1, ACTG1, ACTG2, ACTN1, ACTN2, ACTN3, ACTN4, ACTR1A, ACTR1B, ACTR2, ACTR3, ACTR3B, ACTR3C, ADA2, ADAM10, ADAR, ADD1, ADD3, ADH5, ADK, ADPGK, ADPRS, ADSL, ADSS2, AFG3L2, AFM, AGFG1, AGPS, AGT, AGTRAP, AHCY, AHCYL1, AHCYL2, AHNAK, AHSG, AIF1, AIFM1, AIMP2, AK2, AKAP13, AKR1A1, AKR1B1, AKR7A2, AKR7L, ALB, ALDH16A1, ALDH1A1, ALDH1B1, ALDH2, ALDH3B1, ALDH4A1, ALDH6A1, ALDH9A1, ALDOA, ALDOC, ALOX12, ALOX5, ALOX5AP, ALYREF, AMBP, AMPD2, ANKFY1, ANKRD44, ANP32A, ANP32B, ANP32E, ANPEP, ANXA1, ANXA11, ANXA2, ANXA4, ANXA5, ANXA6, ANXA7, AP1B1, AP1G1, AP1G2, AP1M1, AP2A1, AP2A2, AP2B1, AP3B1, AP3D1, APAF1, APBB1IP, APCS, APEH, APEX1, API5, APMAP, APOA1, APOA2, APOA4, APOB, APOBR, APOC1, APOC2, APOD, APOE, APOH, APOM, APPL1, APRT, AQP4, ARAP1, ARCN1, ARF1, ARF3, ARF4, ARF5, ARF6, ARFGEF1, ARFIP1, ARHGAP1, ARHGAP17, ARHGAP25, ARHGAP30, ARHGAP4, ARHGAP45, ARHGDIA, ARHGDIB, ARHGEF1, ARHGEF2, ARHGEF6, ARID1A, ARID2, ARL6IP5, ARL8A, ARL8B, ARPC1A, ARPC1B, ARPC2, ARPC3, ARPC4, ARPC4-TTLL3, ARPC5, ARRB2, ASAH1, ATAD3A, ATG3, ATG7, ATIC, ATL3, ATM, ATP11A, ATP12A, ATP1A1, ATP1A2, ATP1A3, ATP1A4, ATP1B3, ATP2A1, ATP2A2, ATP2A3, ATP2B4, ATP4A, ATP5F1A, ATP5F1B, ATP5MF, ATP5MF-PTCD1, ATP5PB, ATP5PD, ATP5PF, ATP5PO, ATP6AP1, ATP6V0A1, ATP6V0D1, ATP6V1A, ATP6V1B1, ATP6V1B2, ATP6V1C1, ATP6V1E1, ATP6V1H, ATRN, ATXN2L, AZGP1, AZU1, B2M, BAG6, BANF1, BASP1, BAX, BAZ1B, BCAP31, BCL2L13, BCLAF1, BIN2, BLK, BLVRA, BLVRB, BRD4, BSG, BST1, BTD, BTK, BUB3, BZW1, C1QB, C1QBP, C1QC, C1R, C1RL, C1S, C2, C3, C4A, C4B, C4BPA, C4B_2, C5, C6, C7, C8A, C8B, C8G, C9, CA2, CAB39, CAB39L, CACTIN, CACYBP, CAD, CALD1, CALM1, CALM2, CALM3, CALML3, CALR, CALU, CAND1, CANX, CAP1, CAPG, CAPN1, CAPN14, CAPN2, CAPNS1, CAPNS2, CAPZA1, CAPZA2, CAPZB, CARS1, CASP1, CAST, CAT, CAVIN2, CBL, CBR1, CBX3, CCAR1, CCAR2, CCDC112, CCDC22, CCDC88A, CCDC88B, CCDC93, CCT2, CCT3, CCT4, CCT5, CCT6A, CCT6B, CCT7, CCT8, CD14, CD163, CD180, CD300A, CD36, CD44, CD47, CD53, CD55, CD63, CD74, CD84, CD9, CD93, CDC37, CDC42, CDC5L, CDK1, CDK11A, CDK11B, CDK12, CDK13, CDK14, CDK15, CDK16, CDK17, CDK18, CDK2, CDK20, CDK3, CDK4, CDK5, CDK5RAP3, CDK6, CDK9, CERT1, CES1, CFB, CFD, CFH, CFHR1, CFHR2, CFI, CFL1, CFL2, CHD4, CHI3L1, CHKB, CHORDC1, CIAO1, CILK1, CKAP4, CKAP5, CLASP2, CLEC12A, CLEC3B, CLIC1, CLIC4, CLINT1, CLIP1, CLTC, CLTCL1, CLU, CMPK1, CNDP1, CNDP2, CNN2, CNOT1, CNP, COL1A1, COL3A1, COL6A3, COLGALT1, COMP, COMT, COPA, COPB1, COPB2, COPE, COPG1, COPG2, COPS2, COPS3, COPS4, COPZ1, CORO1A, CORO1B, CORO1C, CORO7, CORO7-PAM16, COTL1, COX4I1, COX5A, COX5B, COX6B1, CP, CPB2, CPN1, CPN2, CPNE1, CPNE2, CPNE3, CPPED1, CPSF1, CPT1A, CPT2, CPVL, CR1, CREBBP, CRKL, CRLF3, CRMP1, CRTAC1, CS, CSE1L, CSK, CSNK2A1, CSNK2A2, CSNK2A3, CSTA, CSTB, CTBP1, CTCFL, CTSB, CTSC, CTSD, CTSG, CTSH, CTSS, CTSZ, CUL1, CUL3, CUL4A, CUL4B, CYB5R3, CYBA, CYBB, CYBC1, CYC1, CYCS, CYFIP1, CYFIP2, CYRIA, CYRIB, DAD1, DARS1, DBI, DBNL, DCDC1, DCK, DCPH1, DCPS, DCT, DCTN1, DCTN2, DDB1, DDI2, DDIAS, DDOST, DDT, DDTL, DDX1, DDX17, DDX39A, DDX39B, DDX3X, DDX3Y, DDX42, DDX46, DDX5, DDX6, DECR1, DEF6, DEFA1, DEFA3, DEK, DERA, DES, DHX15, DHX9, DIAPH1, DIAPH2, DLD, DLST, DMAP1, DMXL2, DNAH3, DNAJB11, DNAJC13, DNAJC7, DNAJC8, DNM1L, DNM2, DOCK10, DOCK11, DOCK2, DOCK8, DOK1, DOK3, DPP3, DPP7, DPYD, DPYSL2, DRC8, DTX3L, DTYMK, DUSP3, DUT, DYNC1H1, DYNC1LI1, DYNLL1, DYNLL2, DYSF, ECH1, ECHDC1, ECHS1, ECM1, ECPAS, EDC4, EEA1, EEF1A1, EEF1A2, EEF1B2, EEF1D, EEF1G, EEF2, EFEMP1, EFHD1, EFHD2, EFTUD2, EHBP1L1, EHD1, EHD3, EHD4, EIF2A, EIF2S1, EIF2S2, EIF2S3, EIF3A, EIF3B, EIF3C, EIF3CL, EIF3D, EIF3E, EIF3F, EIF3G, EIF3H, EIF3I, EIF3J, EIF3K, EIF3L, EIF3M, EIF4A1, EIF4A2, EIF4A3, EIF4B, EIF4G1, EIF4G2, EIF4H, EIF5, EIF5A, EIF5A2, EIF5AL1, EIF6, ELANE, ELMO1, ELMO2, ELOB, EMC1, ENDOD1, ENO1, ENO2, ENO3, EP300, EPOP, EPPK1, EPRS1, EPS15, EPS15L1, EPX, ERAP1, ERH, ERLIN1, ERLIN2, ERMP1, ERO1A, ERP29, ERP44, ESD, ESYT1, ESYT2, ETF1, ETFA, ETFB, ETFDH, ETHE1, EVI2B, EXOC2, EXOC4, EXOSC10, EZR, F11R, F12, F13A1, F13B, F2, F7, F9, FABP5, FAH, FAM114A2, FAM120A, FARSA, FARSB, FASN, FBL, FBP1, FCGR1A, FCN1, FCN3, FDPS, FEN1, FERMT3, FES, FGA, FGB, FGD2, FGD3, FGFR1, FGFR2, FGFR3, FGFR4, FGG, FGR, FH, FKBP15, FKBP1A, FKBP3, FKBP4, FKBP5, FLII, FLNA, FLNB, FLNC, FLOT1, FLOT2, FMC1-LUC7L2, FMNL1, FN1, FNBP1, FPR1, FPR2, FSD1L, FSTL1, FTH1, FTL, FUBP1, FUBP3, FUS, FYB1, FYN, G3BP1, G6PD, GAA, GAK, GALK1, GALNT2, GANAB, GAPDH, GAPDHS, GART, GATD3, GBE1, GBF1, GBP1, GBP2, GC, GCA, GCN1, GDI1, GDI2, GET3, GFAP, GGH, GHITM, GIMAP1, GIMAP1-GIMAP5, GIMAP4, GIMAP7, GIMAP8, GIT2, GLB1, GLG1, GLIPR2, GLO1, GLOD4, GLRX, GLRX3, GLTP, GLUD1, GLUD2, GLYR1, GM2A, GMDS, GMFB, GMFG, GMIP, GMPS, GNA12, GNA13, GNAI1, GNAI2, GNAI3, GNAL, GNAO1, GNAQ, GNAS, GNAT1, GNAT2, GNAT3, GNB1, GNB2, GNB4, GNPDA1, GNS, GOLGB1, GOT2, GP1BA, GP1BB, GP5, GP9, GPD2, GPI, GPLD1, GPX1, GPX3, GPX4, GRB2, GRHPR, GRIPAP1, GRK2, GRK3, GRN, GSN, GSR, GSS, GSTK1, GSTM1, GSTM4, GSTO1, GSTP1, GTF2I, GUSB, GYG1, H1-1, H1-2, H1-3, H1-4, H1-5, H1-6, H2AC1, H2AC11, H2AC12, H2AC13, H2AC14, H2AC15, H2AC16, H2AC17, H2AC18, H2AC19, H2AC20, H2AC21, H2AC25, H2AC4, H2AC6, H2AC7, H2AC8, H2AJ, H2AX, H2AZ1, H2AZ2, H2BC1, H2BC11, H2BC12, H2BC12L, H2BC13, H2BC14, H2BC15, H2BC17, H2BC18, H2BC21, H2BC26, H2BC3, H2BC5, H2BC9, H3-3A, H3-3B, H3-4, H3-5, H3C1, H3C10, H3C11, H3C12, H3C13, H3C14, H3C15, H3C2, H3C3, H3C4, H3C6, H3C7, H3C8, H4C1, H4C11, H4C12, H4C13, H4C14, H4C15, H4C16, H4C2, H4C3, H4C4, H4C5, H4C6, H4C8, H4C9, H6PD, HABP2, HADH, HADHA, HADHB, HARS1, HBA1, HBA2, HBB, HBD, HBE1, HBG1, HBG2, HCFC1, HCK, HCLS1, HDAC1, HDAC2, HDGF, HDHD5, HDLBP, HEBP2, HEXA, HEXB, HFE, HGFAC, HINT1, HK1, HK2, HK3, HLA-A, HLA-B, HLA-C, HLA-DRA, HLA-DRB1, HLA-DRB3, HLA-DRB5, HLA-E, HLA-F, HLA-G, HM13, HMGB1, HMGB2, HMOX1, HNMT, HNRNPA0, HNRNPA1, HNRNPA1L2, HNRNPA2B1, HNRNPA3, HNRNPAB, HNRNPC, HNRNPCL1, HNRNPD, HNRNPDL, HNRNPF, HNRNPH1, HNRNPH2, HNRNPH3, HNRNPK, HNRNPL, HNRNPM, HNRNPR, HNRNPU, HNRNPUL1, HNRNPUL2, HOOK3, HP, HP1BP3, HPCAL1, HPRT1, HPX, HRAS, HRG, HSD17B10, HSD17B11, HSD17B4, HSP90AA1, HSP90AB1, HSP90B1, HSPA1A, HSPA1B, HSPA1L, HSPA2, HSPA4, HSPA5, HSPA6, HSPA8, HSPA9, HSPB1, HSPD1, HSPE1, HSPH1, HTT, HUWE1, HVCN1, HYOU1, IAH1, IARS1, IARS2, ICAM2, ICAM3, IDE, IDH1, IDH2, IDH3B, IFI16, IFI30, IFI35, IFIT3, IGBP1, IGF2R, IGFALS, IGK, IGL, IKBKB, IL16, ILF2, ILF3, ILK, IMMT, IMPDH1, IMPDH2, INA, INF2, INPP5D, INTS3, IPO5, IPO7, IPO9, IQGAP1, IQGAP2, IRAK3, IRF2BP2, ITGA2, ITGA2B, ITGA5, ITGA6, ITGAD, ITGAL, ITGAM, ITGAX, ITGB1, ITGB2, ITGB3, ITGB7, ITIH1, ITIH2, ITIH3, ITIH4, JAG2, KARS1, KCNAB2, KCTD12, KCTD16, KCTD8, KHDRBS1, KHSRP, KIF5B, KLC1, KLC3, KLHL38, KLKB1, KNG1, KPNA4, KPNB1, KRAS, KRT1, KRT10, KRT12, KRT13, KRT14, KRT15, KRT16, KRT17, KRT19, KRT2, KRT25, KRT26, KRT27, KRT28, KRT3, KRT31, KRT32, KRT33B, KRT35, KRT36, KRT37, KRT38, KRT4, KRT5, KRT6A, KRT6B, KRT6C, KRT7, KRT73, KRT74, KRT75, KRT76, KRT77, KRT78, KRT79, KRT8, KRT81, KRT83, KRT84, KRT85, KRT86, KRT9, KTN1, KYNU, LACTB, LAMP1, LAMP2, LAMTOR1, LAP3, LARS1, LASP1, LBP, LBR, LCK, LCP1, LCP2, LDHA, LDHAL6A, LDHAL6B, LDHB, LDHC, LGALS1, LGALS3, LGALS3BP, LGALS9, LGALS9B, LGALS9C, LGALSL, LILRA2, LILRA3, LILRA6, LILRB1, LILRB2, LILRB3, LIMS1, LMAN1, LMAN2, LMNB1, LMNB2, LNPEP, LONP1, LPCAT2, LPCAT3, LRCH4, LRG1, LRP1, LRPAP1, LRPPRC, LRRC25, LRRC47, LRRC59, LRRFIP1, LRRK2, LSP1, LTA4H, LTB4R, LTBP1, LTF, LUC7L2, LUM, LY75, LY75-CD302, LYN, LYPLA1, LYST, LYZ, MACF1, MACROH2A1, MAGOH, MAGOHB, MAK, MAN2B1, MAOB, MAP1S, MAP2K1, MAP2K3, MAP4, MAPK1, MAPK14, MAPK3, MAPRE1, MARCKS, MAT2A, MATR3, MBNL1, MBOAT7, MCCC2, MCEMP1, MCM2, MCM5, MCM6, MCM7, MCMBP, MDH1, MDH2, ME2, MEFV, MGLL, MGST1, MGST3, MIA2, MICAL1, MLEC, MMP2, MMP3, MMRN1, MMS19, MNDA, MOB1A, MOB1B, MOGS, MOSPD2, MPDU1, MPEG1, MPIG6B, MPO, MPST, MSN, MST1, MT-CO2, MTA2, MTAP, MTCH2, MTDH, MTHFD1, MTPN, MTREX, MVP, MX1, MYADM, MYB, MYCBP2, MYDGF, MYH1, MYH10, MYH11, MYH14, MYH9, MYL12A, MYL12B, MYL6, MYL6B, MYL9, MYO18A, MYO1E, MYO1F, MYO1G, MYO5A, MYO9B, MYOF, NAA15, NAGA, NAGK, NAIP, NAMPT, NANS, NAP1L1, NAP1L4, NAPA, NAPRT, NARS1, NASP, NBEAL2, NCBP1, NCF1, NCF2, NCF4, NCKAP1L, NCLN, NCSTN, NDRG1, NDUFA10, NDUFA9, NDUFB9, NDUFS1, NDUFS2, NDUFS3, NDUFV1, NDUFV2, NDUFV3, NECAP2, NEFH, NEFL, NEFM, NEK9, NF2, NFKB1, NHERF1, NHSL2, NIBAN1, NIBAN2, NID1, NIPBL, NIPSNAP2, NIPSNAP3A, NIT2, NLRC4, NME1, NME1-NME2, NME2, NMI, NMT1, NNT, NOMO1, NOMO2, NOMO3, NONO, NOP56, NOP58, NOX1, NOX3, NPC2, NPEPPS, NPM1, NPTN, NQO2, NRAS, NRDC, NRM, NSF, NSFL1C, NSUN2, NUCB1, NUCB2, NUCLEOLIN, NUDC, NUMA1, NUMB, NUP133, NUP153, NUP155, NUP160, NUP205, NUP210, NUP50, NUP62, NUP93, NUP98, OGDH, OGFR, OGT, OLA1, OPA1, ORM1, ORM2, OSBP, OSBPL8, OSTF1, OTUB1, OTULINL, P4HB, PA2G4, PABPC1, PABPC3, PABPC4, PABPN1, PACSIN2, PADI2, PADI4, PAFAH1B1, PAFAH1B2, PAICS, PAK2, PAPSS1, PARK7, PARP1, PARP14, PARVB, PARVG, PCBP1, PCBP2, PCBP3, PCK2, PCMT1, PCNA, PCOLCE, PCYT1A, PDCD4, PDCD5, PDCD6, PDCD6IP, PDHA1, PDHB, PDIA3, PDIA4, PDIA6, PDLIM1, PDP1, PDPR, PDS5A, PDS5B, PDXK, PEBP1, PECAM1, PEDS1-UBE2V1, PELP1, PEPD, PEX11B, PF4, PF4V1, PFAS, PFKL, PFKP, PFN1, PGAM1, PGAM2, PGAM4, PGD, PGK1, PGK2, PGLS, PGLYRP2, PGM1, PGM2, PGRMC2, PHB1, PHB2, PHGDH, PICALM, PIK3R1, PITPNA, PITPNB, PKLR, PKM, PKN1, PLAA, PLAUR, PLBD1, PLCG2, PLEC, PLEK, PLEKHO2, PLG, PLIN3, PLPBP, PLRG1, PLS1, PLS3, PLTP, PLXNB2, PLXNC1, PML, PMPCB, PNN, PNP, POLR2A, POLR2B, PON1, POR, POTEE, POTEF, POTEG, POTEI, POTEJ, POTEM, PPA1, PPA2, PPBP, PPIA, PPIAL4A, PPIAL4C, PPIAL4D, PPIAL4E, PPIAL4F, PPIAL4G, PPIB, PPM1B, PPM1F, PPM1G, PPOX, PPP1CA, PPP1CB, PPP1CC, PPP1R12A, PPP1R18, PPP1R7, PPP1R8, PPP1R9B, PPP2CA, PPP2CB, PPP2R1A, PPP2R2A, PPP2R5A, PPP3CA, PPP3CB, PPP4C, PPP6C, PPP6R1, PPP6R3, PPT1, PRAM1, PRDX1, PRDX2, PRDX3, PRDX4, PRDX5, PRDX6, PREP, PREX1, PRG3, PRG4, PRKACA, PRKACB, PRKAR1A, PRKCA, PRKCB, PRKCD, PRKCSH, PRKDC, PRMT1, PROS1, PRPF19, PRPF40A, PRPF6, PRPF8, PRPH, PRSS1, PRSS2, PRSS3, PRTN3, PSAP, PSMA1, PSMA2, PSMA3, PSMA4, PSMA5, PSMA6, PSMA7, PSMA8, PSMB1, PSMB10, PSMB2, PSMB4, PSMB8, PSMB9, PSMC1, PSMC2, PSMC3, PSMC4, PSMC5, PSMC6, PSMD1, PSMD11, PSMD12, PSMD13, PSMD2, PSMD3, PSMD4, PSMD5, PSMD6, PSMD8, PSMD9, PSME1, PSME2, PSME3, PSPC1, PSTPIP1, PTBP1, PTBP3, PTDSS1, PTGES3, PTGS1, PTK2B, PTMA, PTPA, PTPN1, PTPN11, PTPN12, PTPN6, PTPRB, PTPRC, PTPRE, PTPRJ, PUF60, PXN, PYCARD, PYGB, PYGL, PZP, QKI, QNG1, QSOX1, RAB10, RAB11A, RAB11B, RAB11FIP1, RAB12, RAB13, RAB14, RAB15, RAB18, RAB1A, RAB1B, RAB21, RAB27A, RAB27B, RAB2A, RAB2B, RAB30, RAB32, RAB35, RAB37, RAB39B, RAB3A, RAB3B, RAB3C, RAB3D, RAB3GAP1, RAB3GAP2, RAB43, RAB44, RAB4A, RAB4B, RAB5A, RAB5B, RAB5C, RAB6A, RAB7A, RAB8A, RAB8B, RABL3, RAC1, RAC2, RAC3, RACK1, RAD21, RAD23B, RAD50, RALY, RAN, RANBP1, RANBP2, RANGAP1, RAP1A, RAP1B, RAP1GDS1, RAP2A, RAP2B, RAP2C, RARS1, RASSF2, RBBP4, RBBP7, RBM14, RBM25, RBM8A, RBMX, RBP4, RCC1, RCC2, RCSD1, RDH11, RDX, RECQL, REEP5, REL, RER1, RGPD1, RGPD2, RGPD3, RGPD4, RGPD5, RGPD6, RGPD8, RHOA, RHOB, RHOC, RHOG, RIN3, RNASE2, RNASE3, RNASET2, RNF213, RNF31, RNF40, RNH1, RNPEP, ROCK1, ROCK2, RP2, RPA1, RPA2, RPL10, RPL12, RPL13A, RPL17, RPL17-C18orf32, RPL18, RPL26, RPL26L1, RPL27, RPL30, RPL4, RPL5, RPL6, RPL7A, RPLP0, RPLP1, RPLP2, RPN1, RPN2, RPS12, RPS13, RPS14, RPS15A, RPS17, RPS18, RPS2, RPS27A, RPS3, RPS3A, RPS4X, RPS6, RPS6KA1, RPS6KA3, RPS8, RPS9, RPSA, RRBP1, RRP12, RSU1, RTCB, RTN3, RTN4, RTRAF, RUFY1, RUVBL1, RUVBL2, S100A10, S100A11, S100A12, S100A4, S100A6, S100A8, S100A9, SAA2-SAA4, SAA4, SACM1L, SAE1, SAFB, SAFB2, SAMD9, SAMHD1, SAMM50, SAR1A, SAR1B, SARNP, SART3, SASH3, SCAF11, SCAMP2, SCAMP3, SCARB2, SCLT1, SCP2, SDF2L1, SDHA, SDHB, SEC11A, SEC13, SEC16A, SEC22B, SEC23A, SEC23B, SEC23IP, SEC24C, SEC31A, SEC61A1, SELP, SEPHS1, SERBP1, SERPINA1, SERPINA3, SERPINA4, SERPINA5, SERPINA6, SERPINA7, SERPINB1, SERPINB10, SERPINB2, SERPINB3, SERPINB4, SERPINB6, SERPINB8, SERPINB9, SERPINC1, SERPIND1, SERPINF1, SERPINF2, SERPING1, SERPINI2, SET, SETD3, SF1, SF3A1, SF3A3, SF3B1, SF3B2, SF3B3, SF3B5, SFN, SFPQ, SFXN1, SGSH, SH3BGRL, SH3BGRL3, SH3BP1, SH3GLB1, SH3KBP1, SHBG, SHMT2, SHTN1, SIGLEC7, SIGLEC9, SIRPA, SIRPB1, SKAP2, SKI, SKP1, SLC12A9, SLC25A1, SLC25A11, SLC25A12, SLC25A13, SLC25A20, SLC25A24, SLC25A3, SLC25A31, SLC25A4, SLC25A5, SLC25A6, SLC27A3, SLC2A1, SLC2A14, SLC2A3, SLC3A2, SLC44A1, SLFNL1, SMARCA2, SMARCA5, SMARCC1, SMARCC2, SMC1A, SMC3, SMCHD1, SMU1, SND1, SNRNP200, SNRNP70, SNRPA1, SNRPD2, SNRPD3, SNX1, SNX17, SNX2, SNX27, SNX3, SNX5, SNX6, SOAT1, SOD1, SOD2, SON, SORD, SORL1, SORT1, SPAG9, SPARC, SPCS2, SPG21, SPN, SPPL2A, SPTAN1, SPTBN1, SPTBN4, SPTLC1, SQOR, SRC, SRI, SRM, SRP68, SRPRB, SRRM2, SRRT, SRSF1, SRSF11, SRSF2, SRSF3, SRSF4, SRSF6, SRSF7, SSB, SSBP1, SSR4, SSRP1, STAB1, STAG2, STAT1, STAT2, STAT3, STAT5A, STAT5B, STAT6, STIM1, STING1, STIP1, STK10, STK24, STK3, STK38, STK4, STMN1, STOM, STRAP, STRN, STT3A, STT3B, STX7, STXBP2, SUB1, SUCLA2, SUCLG1, SUCLG2, SUGT1, SULT1A1, SULT1A2, SULT1A3, SULT1A4, SUN2, SUPT16H, SUPT5H, SUPT6H, SURF4, SWAP70, SYK, SYNCRIP, SYNE1, SYNE3, SYNGR2, SYNM, SYPL1, TAF15, TAGLN2, TALDO1, TAOK3, TAP1, TAP2, TAPBP, TARS1, TBC1D2, TBC1D21, TBC1D5, TBCA, TBK1, TBL1XR1, TBXAS1, TCEA1, TCERG1, TCIRG1, TCP1, TECR, TES, TGFB1, THBS1, THBS2, THBS3, THBS4, THEMIS2, THOC1, THOC2, THRAP3, TIMP1, TKFC, TKT, TLN1, TLN2, TLR2, TLR8, TM9SF2, TM9SF3, TM9SF4, TMCO1, TMED10, TMED4, TMED7, TMED7-TICAM2, TMED9, TMEM109, TMEM205, TMEM33, TMEM43, TMOD3, TMPO, TMPRSS13, TMSB10, TMSB4X, TMT1A, TMX1, TNC, TNFAIP2, TNPO1, TNPO2, TNPO3, TOM1, TOP1, TOP2B, TOPBP1, TOR1AIP1, TPD52L2, TPI1, TPM1, TPM2, TPM3, TPM4, TPP1, TPP2, TPR, TPT1, TRA2B, TRAF3IP3, TREML1, TRIM21, TRIM25, TRIM28, TRIP12, TRRAP, TSN, TSPO, TST, TTLL12, TTLL3, TTR, TUBA1A, TUBA1B, TUBA1C, TUBA3C, TUBA3D, TUBA3E, TUBA4A, TUBA8, TUBAL3, TUBB, TUBB1, TUBB2A, TUBB2B, TUBB3, TUBB4A, TUBB4B, TUBB6, TUBB8, TUFM, TWF2, TXN, TXNDC5, TXNRD1, TXNRD2, TYMP, U2AF2, U2SURP, UBA1, UBA2, UBA52, UBA6, UBA7, UBB, UBC, UBE2I, UBE2K, UBE2M, UBE2N, UBE2V1, UBE4A, UBQLN1, UBR4, UCHL3, UCHL5, UGGT1, UGP2, UNC13D, UPF1, UQCRB, UQCRC1, UQCRC2, UQCRH, USO1, USP14, USP15, USP24, USP39, USP4, USP5, USP7, USP9X, USP9Y, UTRN, VAC14, VAMP7, VAMP8, VAPA, VARS1, VASP, VAT1, VAV1, VCAN, VCL, VCP, VCPIP1, VDAC1, VDAC2, VDAC3, VIM, VPS13C, VPS16, VPS18, VPS26A, VPS26C, VPS35, VPS35L, VPS36, VPS39, VPS4A, VPS4B, VPS50, VSIR, VTA1, VTN, WARS1, WAS, WASHC2A, WASHC2C, WASHC4, WASHC5, WDFY4, WDR1, WIPF1, WNT9B, XPNPEP1, XPO1, XPO7, XPOT, XRCC5, XRCC6, XRN2, YARS1, YBX1, YES1, YKT6, YLPM1, YWHAB, YWHAE, YWHAG, YWHAH, YWHAQ, YWHAZ, ZC3HAV1, ZMPSTE24, ZYX, ZZEF1
